Source: Rummagene, which extracts columns of genes from supplementary tables. Genes are given as human symbols even where the study used another organism, and not in the table's order.

Genes (48): TGIF1, CPNE3, FLCN, LRCH3, EIF4A1, GSPT1, USP34, ARID1A, TRIM11, MACROH2A1, ARHGAP11B, BOLA2, CSNK1A1, KIF23, MSH6, WDFY2, FAM111B, CRYAB, SMAD4, ZFR, EIF3M, UBR4, CENPF, ZNF207, CCNE2, PTK2, MCM4, TPR, GTSE1, SLAIN2, MAP4K4, CCNB1, OGA, AFF4, SGO2, IREB2, GALNT2, CHD2, SFXN3, U2SURP, CTTN, ZNF638, TENT2, BRD8, TRIP12, RBAK, CLSPN, GPATCH2L
Column: JCMM-22-2458-s001.docx-0-Gene_Symbol
Caption: probe identities of ARID1A in each data set are presented in Figures 4E and **S3**  Click here for additional data file

Paper: PMC5867090
